Paper: PMC5314119
Source: Rummagene, which extracts columns of genes from supplementary tables. Genes are given as human symbols even where the study used another organism, and not in the table's order.

Column: tp2016207x1.docx-3-Unnamed_0
Caption: Click here for additional data file
Genes (5): C2, C3, C4A, PSMD1, RPS5
